Gene lists read by software from the paper's tables and supplementary files (Rummagene). Names were converted to human gene symbols, whatever the organism studied; row order is not kept.

Genes (5): KRR1, KRTAP11-1, KRTAP8-1, LAMA1, LRRC30
Column: 1471-2164-9-492-S5.xls-Sheet1-Unnamed_4
Caption: 10 novel CNVRs identified from the Korean population, 3 CNVRs contained a total of **5**  Additional file 5A list of genes contained in CNVRs identified from the Korean population  Click here for file

Genes (45): ACOT11, BMAL2, CIMAP2, CSMD1, DNAJC15, EPSTI1, FAM151A, FGF14, GAB4, GOLPH3, IL17RA, MACROD2, MRGPRX1, MROH7, NECAB1, OR4K1, OR4K2, OR4K5, OR4M2, OR4N2, OR4N4, PARS2, PCDH9, PIP4P2, PLCB4, POTEB, PPFIBP1, PRKN, PSG1, PSG11, PSG2, PSG6, PSG7, PTPRD, SGCZ, SSBP3, STK38L, TMEM121B, TTC22, TTC4, WWOX, ZDHHC11, ZNF10, ZNF140, ZNF84
Column: 1471-2164-9-492-S5.xls-Sheet1-Unnamed_11

Paper: PMC2576253
